Paper: PMC12800141
Gene lists read by software from the paper's tables and supplementary files (Rummagene). Names were converted to human gene symbols, whatever the organism studied; row order is not kept.

Column: 41598_2025_Article_26911.nxml-Table_2-Symbol_UniProtKB
Genes (12): ACAD10, ACAD8, ACSL3, ACSM1, ATP13A2, GRK6, GSTK1, LGALS3, MYG1, PHB2, POR, VDAC1

Column: 41598_2025_Article_26911.nxml-Table_3-Symbol_UniProtKB
Genes (6): GLS, MRPL12, PSAP, RAP1GDS1, SLC25A3, SRBD1
